Paper: PMC5120758
Source: Rummagene, which extracts columns of genes from supplementary tables. Genes are given as human symbols even where the study used another organism, and not in the table's order.

Column: NIHMS813750-supplement-4.xlsx-PrediXcan_Significant_Results-Unnamed_1
Caption: genes with significant differential predicted expression in vitiligo cases versus controls after Bonferroni correction (**Supplementary Table 3**)
Genes (81): ERBB3, SKIC2, CHMP1A, SPATA33, USP39, TEF, FADS1, ZNF778, UBASH3A, TUBB, NOTCH4, RERE, MAP1LC3A, TP53INP2, TRAFD1, TNXB, CASP7, AIF1, IKZF4, TMPRSS3, H2AC15, PRRT1, SH2B3, ATF6B, MRPS18B, HLA-DQB1, TRIM10, RPS26, MICA, RNASET2, C2, CD44, RPS6KA2, ZKSCAN4, CUX2, CPNE7, FCRL3, SPATA2L, PPP1R14B, FADS2, PREB, APOM, WDR46, EGFL8, CCDC88B, HLA-DRB1, CSDC2, CUTA, PPT2, DNAH3, CSNK2B, DDAH2, IRF3, HLA-DQA2, GDF11, TICAM1, HLA-DPB1, MEI1, HLA-F, BRD2, AGPAT1, HSPB9, ZC3H18, BAG6, HERC2, LY6G5B, HLA-A, SUOX, CFB, HLA-DRA, MPI, DEF8, DBNDD1, UBL7, CDK10, CYP21A2, CCR6, HLA-DMA, TRIM31, TRIM26, ZFP57

Column: NIHMS813750-supplement-5.xlsx-Co-localization_Significant_Res-Unnamed_1
Caption: significant co-localization with eQTL association signals identified in purified monocytes (Supplementary Fig. 1 and **Supplementary Table 4**)
Genes (8): RNASET2, TEF, NRROS, RERE, TICAM1, CASP7, HERC2, PTPRC

Column: NIHMS813750-supplement-2.xlsx-sheet1-Supplementary_Table_1_Most_Significant_Variant_at_all_Significant_and_Suggestive_Vitiligo_Susceptibility_Loci
Caption: three individual GWAS, the meta-analysis, and the replication study are presented in Table 1, **Supplementary Table 1**
Genes (38): SERPINB9, TNFSF11, FADS2, FLI1, TNFRSF11A, RERE, BACH2, CPVL, GZMB, CBFA2T3, FASLG, PTPN1, FOXP1, CLNK, UBE2E2, TYR, IKZF4, LPP, IL1RAPL1, PTPRC, IRF4, IL2RA, HLA-A, CASP7, AFMID, UBASH3A, PTPN22, PARP12, STAT4, ARID5B, IFIH1, TICAM1, PPP4R3B, PPP3CA, CTLA4, PPARGC1B, NEK6, C1QTNF6

Column: nihms813750.nxml--Unnamed_3; NIHMS813750-supplement-3.xlsx-ENCODE_WideForm-Unnamed_9
Caption: for the three individual GWAS, the meta-analysis, and the replication study are presented in **Table 1**  Allelic associations at vitiligo susceptibility loci following GWAS meta-analysis and replication studyLocusREREPTPN22FASLGPTPRCPPP4R3BBCL2L11-MIR4435-2HGIFIH1CTLA4FARP2-STK25UBE2E2FOXP1CD80-ADPRHLPPFBXO45-NRROSPPP3CAIRF4SERPINB9HLA-AHLA-DRB1/DQA1BACH2RNASET2-FGFR1OP-CCR6CPVLTG-SLA-WISP1NEK6IL2RAARID5BCASP7CD44-SLC1A2PPP1R14B-PLCB3-BAD-GPR137-KCNK4-TEX40-ESRRA-TRMT112-PRDX5TYRGene desertIKZF4SH2B3-ATXN2TNFSF11GZMBOCA2-HERC2MC1R?KAT2A-HSPB9-RAB5CTNFRSF11ATICAM1SCAF1-IRF3-BCL2L12RALY-EIF252-ASIP-AHCY-ITCHPTPN1UBASH3AC1QTNF6ZC3H7B-TEFIL1RAPL1CCDC22-FOXP3-GAGE
Genes (30): PTPN1, PTPRC, IFIH1, PTPN22, SERPINB9, IL1RAPL1, ARID5B, LPP, TNFRSF11A, RERE, TNFSF11, FOXP1, HLA-A, CASP7, GZMB, PPP4R3B, PPP3CA, UBASH3A, FASLG, TICAM1, TYR, IL2RA, C1QTNF6, IKZF4, NEK6, IRF4, CTLA4, CPVL, BACH2, UBE2E2
